Gene lists read by software from the paper's tables and supplementary files (Rummagene). Names were converted to human gene symbols, whatever the organism studied; row order is not kept.

Genes (15): CDC20, CEP55, TOP2A, CDCA7, TROAP, CCNA2, TTK, MELK, ASPM, CENPF, NDC80, NUF2, KIF23, MKI67, HELLS
Column: 12672_2025_Article_3624.nxml-Table_1-MCODE_1; 12672_2025_Article_3624.nxml-Table_1-MCC

Genes (15): NDC80, MELK, NUF2, AR, HSD3B1, HSD3B2, CDC20, KIF23, ASPM, MKI67, CCNA2, UGT2A3, TTK, CENPF, TOP2A
Column: 12672_2025_Article_3624.nxml-Table_1-Degree

Genes (15): KIF23, HSD3B2, HELLS, NUF2, NDC80, UGT2A3, MKI67, MELK, TOP2A, CDC20, ASPM, TTK, CENPF, HSD3B1, CCNA2
Column: 12672_2025_Article_3624.nxml-Table_1-MNC

Paper: PMC12480289
